Paper: PMC9254501 (part 7 of 9)
Gene lists read by software from the paper's tables and supplementary files (Rummagene). Names were converted to human gene symbols, whatever the organism studied; row order is not kept.

Column: mmc5.xlsx-AS_events_s3_vs_s1-s3_s1_A3SS_significant
Caption: Table S5
Genes (2487): ARHGEF10L, ACAD11, HPS5, NRF1, EZH2, HMGN3, TBCK, DNTTIP1, USP48, GRINA, RPLP0, MAP1LC3B2, ADCK5, TCP11L2, GPATCH8, SHARPIN, SLC9A5, SYNE4, GNPDA1, NEK8, CRYBG2, BTN3A2, PKMYT1, SLC35B2, UBP1, DGKH, TBC1D22A, GPS1, FOXP4, MLLT10, NOTCH3, PCLO, CEP95, EXOG, COMMD10, SMPD4, TTC8, MCM3, CCT7, SYTL1, PRRG4, IL32, TGFBR3, RNF121, PHF12, HSD17B14, TBCEL, OCIAD1, ATP13A2, PTPN13, CDKAL1, THOC5, FLOT2, DEPDC5, LAT2, MPHOSPH9, EFCAB12, DUS4L, TRIM74, DRC4, MRPL42, C6orf52, ZNF557, CHID1, RGPD5, HNRNPC, TSPAN5, DSTYK, PRRC2C, MYRF, TOX2, GEN1, CDK5RAP2, ARSJ, EIF3E, TDP1, HIPK1, RPAP2, ZNF678, RSKR, CNIH2, HACD1, ZNF438, SLC25A14, PASK, ATP5MK, WDFY3, RPL37A, NXPE3, GGCT, ANKRD11, TRMT11, FKRP, RGMA, ZDHHC20, PHC1, ATP6V1C2, PTPN4, ADAMTS17, RUBCN, NDUFS7, PAQR3, CYREN, PIGU, DDX55, PYROXD1, CRTC1, LUC7L3, LCA5L, FAM156A, GPR161, ERGIC3, NDUFB2, FKBP1A, GUK1, ERLEC1, BEX3, INCENP, GRM4, CWF19L1, SLC7A6, SOCS7, HTRA2, DNAH17, SOS1, NOP58, DENND5A, ZNF839, ST3GAL5, ABI1, DBI, MPZ, PICALM, STAT6, CARMIL2, TMBIM6, SLC29A4, FAABTP, SYNGAP1, NRBP2, ISG20, SLTM, INIP, PSAP, METTL8, ABAT, PAM, C8G, ELAC2, MKNK1, NDEL1, ST6GALNAC6, SPG7, SLC25A10, AP1G2, BCO2, HMGA1, TKFC, QRICH2, SLK, TMEM178A, ABLIM2, PTK2, TRAF4, HRAS, SNAP23, IL20RA, SS18L1, RPL17, SLC16A4, CRYZL1, AAK1, PARP3, IP6K2, BTN3A3, WASHC4, AKR1E2, RNPS1, TMEM143, RYK, SAA2, PLEKHA7, QSOX2, ALG3, CDKL3, ARAP3, LGMN, PFDN5, SLC10A7, PAX6, PLXNB2, ELAPOR2, CABIN1, RALGPS2, DFFB, CFAP69, KCTD21, CDK4, MTRF1L, IKZF4, ZNF783, LDHD, TXNRD1, PACSIN2, MBD1, NUDT13, SLC22A5, ACBD4, TMEM40, SUN1, TCF7L2, PYM1, MROH7, NEIL2, IRAK4, IRF6, PAM16, ZNF143, SCMH1, DERA, CCNDBP1, TMEM116, HDAC9, METTL26, AKAP8L, RHOA, FAAP20, ETFA, INPP5K, LCA5, ITGB1BP1, CD151, DPH3, IKBKB, UTP4, COQ3, PUM1, DRC12, SPOCD1, STK40, CYP4V2, PROSER1, AP3M2, NDOR1, SNU13, RAPGEF2, AIG1, NOSTRIN, TTLL3, FAM234A, NUDT5, COL6A2, WASF1, PKIG, TRIM3, CACNA2D2, PRC1, ADGRL1, MAZ, WDR19, CLDN15, MPV17, BAIAP2L2, DBF4B, RASL10A, SLC23A2, PCGF3, OVGP1, NABP1, YARS1, ALDH3B1, WDPCP, AMIGO2, CBX4, ZNF789, TMEM185A, MRE11, ZKSCAN5, RTCA, VOPP1, PALLD, GUF1, SANBR, CATSPERZ, TRIM16, NPIPA9, RFC5, LARGE2, ZNF620, TMTC4, ASTN2, SSBP3, CCDC18, DTNBP1, NDRG4, CD59, FANCA, NDUFV3, RNF7, MTMR11, SAE1, ZCCHC17, TRDMT1, NR4A2, SYT1, IDE, DCBLD2, MUC1, PODXL, PQBP1, KIF12, ZNF227, PTAR1, PPP6R2, POMT1, HPS4, DARS2, KIZ, VPS39, XRCC3, SNRK, MAPK11, FHOD3, QKI, CNTROB, C2orf76, SYNE3, SRGAP3, GSE1, ASIC3, LGALS9, TBC1D16, MPZL1, ZDHHC13, USP8, MCF2L, MBTPS1, CSF2RA, SHFL, ULK4, CLEC2D, COPZ1, SENP5, NR2C1, NOL3, QRICH1, PIF1, RCE1, NFAT5, ROCK2, TVP23C-CDRT4, PRKCD, NF2, CCM2L, TRA2A, CENPE, ZNF333, MAN2C1, CYBC1, ZCCHC7, ELAPOR1, SGK2, COBLL1, P3H3, RUNDC3A, SPEG, AFTPH, IFI27, DMTF1, CCDC50, DMKN, NUDT2, CCDC74B, CDK20, UMPS, BECN1, NBPF12, ICMT, PTBP3, IL12RB2, DNAH14, IFT122, RHOT1, UBL7, CHD8, TM9SF2, A2M, ADCY7, ANAPC11, TGFA, TM7SF2, DST, ARHGAP9, FASN, PLBD2, RAD1, ZNF195, LPGAT1, RPS6KC1, WDR13, PAPOLA, DNAAF3, BLTP2, SERGEF, SYTL2, ZSWIM8, DOCK6, B4GALNT4, TMEM175, ARRB2, MFSD12, ICA1L, PPFIBP1, ALDOC, MVB12A, SPAG5, SZT2, MED31, MRPL47, ATXN2, PITPNB, DCAF17, MARK3, EEF1D, SPECC1, CAMSAP2, ZC3H8, OAT, ECT2, INPP5J, RNF13, CHRNB4, ZNF558, ORC4, XNDC1N, LIN9, DPH5, ATP8B3, CD163L1, FGFR2, CASP8AP2, DOCK1, ZFP90, SMPX, PKIB, GTPBP10, AOPEP, LEMD1, LRRFIP2, C9orf78, TECTA, ACIN1, ZC3H13, FAM3A, PKD1, RFT1, DNAJB6, PUM2, TRPV1, NEDD4L, EPCAM, TMEM63A, MAMLD1, EFHC1, DCUN1D4, ARHGAP17, B3GALNT2, KSR1, CUEDC1, CANT1, HYI, MAPK6, STRA6, HADH, MPST, DDX51, PDS5A, SIRT6, HDAC4, HMGN1, MILR1, CYP27B1, PIP5KL1, PHF5A, CDC16, TBC1D17, SCAP, PPP1R12A, MDFI, DMTN, NISCH, OSBPL5, SEL1L3, HDAC10, CTDSP2, ODF2, MTFR1, CEP70, CNDP2, TEPSIN, IL10RA, KATNIP, OSER1, HELB, HDAC7, FLYWCH1, CHCHD4, SMPDL3A, ARHGEF40, GOLGA3, USP10, FANK1, SREBF2, C19orf44, GABRD, GBP3, NBEAL2, TP53BP1, MTSS2, LRP8, UBXN1, EVA1C, PPM1M, NDUFC1, TADA3, SLC38A2, NFRKB, PHKA1, RBM39, ARL16, GLMP, TP53I11, ZNF341, CFAP410, ERBB2, DERL2, MAP2K3, FLNA, MOB4, CARF, PCM1, TMC6, AUP1, RECQL4, PLEKHG2, ZFAND4, HDLBP, BCL9, NOD2, PHF1, PSMC6, NOL11, SYNE1, ZNF320, RANGAP1, TCERG1, SKP1, DDX5, C1orf116, ZNF189, ERVK3-1, RABEPK, G6PC3, TEX264, SPATA6L, EIF4G1, ZNF692, ING3, INO80E, GPHN, UCK2, APEH, APOL1, SLC68A1, PLA2G4B, USP45, ZBTB14, ZNF532, FBXW10B, HPN, PLCB4, ZNF664, CLBA1, TPM2, OTX1, FOCAD, PHB2, CDK10, TLK2, AMDHD2, DTX2, ARGLU1, DDX54, NDRG2, GEMIN4, VPS29, LTB4R2, FYCO1, STIL, CLOCK, ENOX2, YAF2, CDK7, MROH6, PLS1, SEC22C, STPG1, RNASEK, IGSF9, GNG13, PTPN12, SHF, DPP8, BEND7, ARPC3, SLC45A1, ELOC, PIGA, TRIOBP, NBPF26, LBX2, SEC24C, UQCC1, ZNF530, DICER1, BTBD3, PRKRIP1, ENTR1, FCHSD1, SFXN5, ELF2, MRPL55, INO80D, C1D, P4HTM, KLHDC9, TCTN1, NSF, CFAP70, MVD, HSF4, MTERF4, ZNF346, SULF2, PML, FOXN3, WNK2, NEDD4, COA8, TTC31, CA8, SHROOM1, DYRK2, SLC30A6, RAB34, LCORL, IRF7, YDJC, YIPF1, NAMPT, ANO8, FAM227B, PALD1, INTS12, RAB6A, SKAP1, AMBRA1, TMEM182, CEP97, MXRA7, FKTN, AIRIM, ITGA2B, HAUS4, CENPU, MYL6, UBIAD1, NGLY1, SLC44A2, DENND10, ATOSB, DHRS11, CMTM8, TSEN15, CDCA2, GIT2, KLRK1, ATG12, TLCD3A, PHTF2, SPATA6, EML2, MFSD6, MECR, KIFC3, MTMR14, NKTR, ZFP30, ZNG1F, MTIF2, S100A2, ADGRA2, LAT, SCN8A, TATDN3, DDX42, SLC26A6, PRPF19, TSFM, HOXA3, ANAPC16, CAPS2, PSMC5, COL7A1, LIN37, NDUFAF6, DPP7, INVS, PRDM4, WDR90, SPMIP5, MTHFSD, KRABD4, DDX3X, ENOSF1, DNASE1, CRACR2B, ZNF83, BCL11A, MDM4, KALRN, RPAIN, ARPC1A, DCAF5, GRHL3, MRNIP, DRC8, IFI27L1, BMAL2, ZBTB48, KIF3C, MPP2, CLEC16A, OSBPL7, HAP1, CIRBP, CCDC150, ZNF35, FKBP7, BIN1, ITGAV, OS9, SLC2A8, TPGS2, MAP4K2, SEPSECS, SEPTIN5, TCAIM, NFATC4, CAP2, RARS2, AFDN, FUBP1, MAGOH, RAD23B, ZSCAN2, SCLT1, SIPA1L1, RLBP1, EIF4G2, WDR73, CEP20, LITAF, METTL5, GDA, FBXW11, CHN1, SH3TC1, KCTD7, GFM1, KLHDC4, GCSH, SLC5A6, GABARAPL1, CRLS1, RCCD1, MACF1, CKMT1B, EIF4G3, MTX3, CATSPER2, CENPX, CTTN, ENTPD8, SLC25A36, METTL21A, PARP6, APC, THUMPD3, HYAL3, ERAP2, SNX25, ELOVL7, SNRPA1, RNF167, TIPIN, DRAP1, ZNF302, SH3YL1, SETD4, TMEM183A, RAD51D, NAP1L1, SBF1, CEP250, ADAMTSL5, ANKRD36B, ZNF827, HDAC6, ATP6AP2, TRAPPC6A, CYP20A1, CMTR2, IDH3G, HSD11B1L, RASAL2, EME2, SEPTIN1, CUL2, ZFAND5, FKBP1B, RB1CC1, ZNF875, TTL, MEIS2, SF1, ANKRD54, ACADVL, GALT, CDKN2A, ATP2C1, ALG2, PIWIL4, NAGA, GOLGB1, PGAP2, PPP1R37, STRBP, MYO15B, IRF3, MARCHF6, ETV6, COL4A4, TAF1, SBF2, PSME3, NPAS2, MTHFD1, STYXL1, CD8A, FRMD6, SCRN3, ANKRD18A, C19orf12, ZDHHC4, NSUN3, ACBD5, TAX1BP1, FHIP1A, NOS1AP, ORAI2, HSD17B4, THAP3, SCML1, PCED1A, ADAMTS15, BRF1, DCTD, USP21, GLI4, ITIH4, KIF9, EPS8L1, KPNA1, SLC3A2, AGAP4, BRD8, PTBP1, PHF20L1, POLB, ESYT3, SLC25A32, GRB10, BMP2K, OCEL1, ABHD18, AP3D1, RBMS2, GLUD1, PYGL, NCBP3, PPFIA4, EBF4, HMGB1, NECAB3, TXNL4A, SLC25A38, ZNF185, ADIPOR2, GRIN1, NPM2, FAM193B, POLR1B, ARMC6, CTNND1, WARS1, AP1S2, KIAA1217, RBSN, LMBR1L, GSN, PNPLA7, WDR41, LPIN1, P2RX5, HEMK2, ACSF2, AKIRIN1, PDP2, ZNG1E, RHOC, SRSF5, NUDT12, ZBTB7B, NBPF8, MYNN, C1QTNF6, PBRM1, IL37, ZNF772, ENKD1, FAAP24, CACNA1D, IFRD2, C8orf58, RPS15, YWHAH, FYN, ELOVL1, LASP1, STUB1, TBC1D10A, ZNF283, RCBTB1, ADPGK, RFFL, TCF25, SEMA4F, TRMU, TMX3, PHF3, PHF11, PGAP1, BBC3, PCK2, COP1, LIME1, NFATC2, ZNF446, INO80C, MYSM1, MNAT1, CALHM2, TPTE2, NFATC1, ABCB8, ZNF354B, ENDOV, PIGH, SH3D19, SUCO, PRMT2, IFT81, HSD17B1, CLN5, STK38L, ZGRF1, ACOT9, ARMC8, BCAM, HIRA, WASHC2A, SZRD1, ABI2, ATXN1, RFX2, CFAP44, HEXD, C1orf35, MARK1, NUDT1, ACCS, TATDN1, METTL15, ANKRD36C, TMX2, RHBDL3, BBS4, BTD, BCAP29, EPOR, MROH1, RHBG, GUSB, RAET1G, SPACA6, UBE3B, EPHA4, ZBTB44, ZNHIT1, METTL6, ADCY9, WDSUB1, SLC52A2, TMEM126B, CFAP92, PRUNE2, MBD5, LSR, ZNF79, G2E3, AK2, ARL6IP4, GPHRA, SAXO4, MAP3K13, PRG2, S100A4, PLAGL1, TFAP2E, NOTCH2, GPI, BUD23, DENND1C, CDC27, MYO9B, SNX10, GDPGP1, CFAP96, MIPOL1, TBC1D13, TIRAP, CCDC120, PBX3, C1QTNF1, HPCAL1, ZBTB37, GAA, CNNM2, ABCD4, SNX16, PRR13, SLC35D2, SSR2, KCNAB2, LSM14A, DNHD1, NUDT7, DISC1, MYL5, CCDC88C, CDK14, PRORP, PRELID3A, MSTO1, IL15RA, BCAT2, ATP6V1H, SPAG1, RWDD2B, KIAA0586, WDR27, CCDC148, RUVBL2, SMG1, SLC25A29, NASP, KIF19, ALG9, IDH3A, CGREF1, ABCA7, CENPT, FAM124A, NDUFAF7, SELENOI, RELL2, BMAL1, ARHGAP30, COL16A1, FGFR4, NUBPL, CCNL2, PRPF39, PRDM1, GALNT6, ACYP1, ZNF175, PLA2G12A, AMT, USP30, SLC66A1, PPIL2, ARAP1, CTNNB1, CHD4, MBNL2, ZHX3, MCTP1, HDIP1, ALKBH6, BOC, MOK, IRAG1, ANXA6, GAS7, BRCA1, MMP17, EPS8L2, SPOP, JADE2, RMP64, UBE2N, MANBA, FLT3LG, MORF4L2, ECHDC2, KRT7, OBSCN, RPN2, TCEAL8, GLS2, CCNP, DONSON, ISCU, CNOT1, PRMT9, EDC3, PREB, RACK1, CCT6B, LMX1B, ATF7IP2, EPN2, SARAF, ROBO3, SLC2A9, NFKBID, ALS2CL, RAB1A, TMEM127, CAMTA1, RBM5, RPS6KB2, CCDC163, CAMLG, VIPR1, PTS, CEP164, COMMD6, NAA60, B4GALT3, ZNF263, MFAP3, POLL, PEAK1, SEPTIN4, LOC400499, UPP1, OGDH, CEP290, TREH, YBX2, ZNF322, SAMD4B, SORBS1, FBN3, SUMF2, ENTPD4, CYRIB, TUSC2, ELP2, CLDND1, SREK1, CYP4F2, TMEM107, ANKRD26, SELENBP1, KAT6A, MIX23, TBL1XR1, FNBP1, ERO1B, EIF3A, MED17, LARP1B, TMEM230, ASAH2, LOC102723996, PHF7, USP15, TPK1, TPRA1, FRYL, UBE2V1, SUPT20H, ANKRD23, DDIT3, GPR108, TTC23, ZNF585A, ANXA2, P4HA2, SON, DENND2B, PORCN, MEGF6, PPIP5K2, TMEM200A, ANKRD13C, PRR5, ANO9, DGLUCY, MARCHF8, ACSS2, MROH8, TARS2, DMAC2, CFAP251, ACD, ZNF280D, FXR1, ITSN1, MLX, CHD3, FBXW7, VMP1, CDK5, EP400, IL17RC, KHK, FEZ2, DRAM2, TARBP2, C2CD5, MTO1, KRT15, ZNF462, SLC4A7, ERCC1, CDKL1, SPDL1, SMG7, EXOC3, INPP1, LDLRAD4, IGFL4, PAOX, NPIPA1, VSIG10, GTF2I, KLRC2, ADAM22, CPT1C, MCTP2, LPCAT3, ARIH2, COL27A1, PIAS3, ZNF551, FHAD1, MYO15A, MAPKAP1, FUS, ZNF121, D2HGDH, ECI2, TMEM52, NAA20, KLRG2, ABL2, ZNG1B, KIAA0753, CDC42SE1, GLS, STAP2, TRMT2B, KRT80, U2AF1, CSNK1E, MAP3K9, PRKAR2A, UBE2F, ILKAP, NACA, RPP38, MTMR3, PLP2, LCOR, RPRD1A, NT5DC4, PTMA, DPCD, PSTPIP2, HSPBP1, MYO18A, ALDH7A1, ASCC2, RBIS, CCM2, DCXR, KLHL5, APTX, CEP170, CNTNAP3, OCIAD2, PHKA2, NSD3, GAB1, PUF60, CNOT7, AARSD1, IFT27, AZIN1, FAM222B, SCART1, TMEM150C, NIT1, ADGRB1, MINDY2, DNAJA2, PI4KB, TMEM231, RBM6, RRN3, ZNF217, ERBIN, LCAT, RBM3, NDUFAF5, CPSF4L, FLNB, SLC22A17, ANK2, WBP1, ZNF706, CLK1, GPR155, FIZ1, CRIM1, DHDH, SPATS2L, NAPB, KLHL42, NADK, PRRG1, LTBP4, UPF3B, NR4A1, FCGRT, PLPP2, DNAJC10, CCNI2, MON2, PSPH, DYM, SMC4, DYSF, CCDC138, ZDHHC24, BSCL2, TARDBP, BRIP1, ZNF649, UBXN11, STK26, LIG1, TAF6, BICDL2, PDPK1, SAT2, USP20, METTL2B, BANK1, NPHP4, ZBTB25, RHBDF2, UCHL5, DEPDC4, ZNF146, KLHL8, FGF8, TIMM17B, RPS19, CC2D1B, ATP5MG, CACNB4, ABHD3, DIAPH2, SNRPB, EOLA1, SYT7, WIPF2, HSDL2, UBE2D4, SSH3, BCL2L13, MSRB3, DLG2, ELMO3, TXK, SHMT1, PARP4, CAD, HMGCR, PARP9, CLHC1, LMBR1, RPGRIP1L, OTUD3, CCDC24, MRPS10, TMEM147, R3HDM2, AAMDC, STX2, POLE2, TPMT, CYP3A5, STRN3, ABCC3, PSMD2, ZNF160, SRSF6, GSTO2, UNC45A, AP1G1, TSEN2, ZNF286A, TFDP1, VPS26C, LMLN, MRRF, ARHGEF18, BOK, ZNF561, COMMD3, PBX1, FNBP4, ANKRD6, EPB41L4A, VPS13B, STARD8, ZMYM4, DAP3, SLC36A1, ADCK1, RBM42, THADA, PGGT1B, ARL4A, ZSWIM7, JAG2, BOD1L1, SNX11, SEC31B, ANKRD36, MTF2, ITGB1BP2, PSD4, TMEM14B, SPIRE2, TUBGCP4, LMO7, BRPF1, CRELD2, PPIP5K1, PSRC1, U2AF1L4, SLC25A41, DZIP1L, ZCWPW1, MTMR12, DYNC1LI1, CUTC, FBXW10, ITGAM, ARFIP1, USP43, BFAR, TBC1D19, CREM, DAG1, STRADA, TNIP1, FBLN7, URB1, KIF27, FLII, ARHGAP27, DUSP19, PPHLN1, NCOR1, PSTK, GATAD2A, ARVCF, XAF1, LYSMD2, MPPE1, SCARB1, SYNE2, KLC1, ABCB9, PAPLN, DEF8, TOP6BL, SLC7A7, UBXN2B, COLGALT1, ARHGAP40, ZNF519, NPHP3, TFB2M, DTWD1, DNMT3B, TAF1C, ALOX12B, SYTL3, SLC43A3, RNF32, TOP3B, NEIL1, MCOLN3, NFYC, NAB1, RER1, ADAMTS10, PRMT5, MARCHF7, TVP23C, SNUPN, ILF3, CAPN15, WDR20, AP2A2, RAD52, KLHL32, ANO10, LYPD6B, ADGRE2, HLCS, MLH1, NAT1, NT5DC2, CYLD, RAP1GDS1, PPP2R5C, ABHD11, RGL3, XPO6, NUP58, GSR, CCT8, MAMDC4, CYB5D1, STX4, ANKRD10, CD40, BRWD3, SCARF2, BTBD19, PCBP4, SPTBN4, CELF6, KARS1, ADGRB2, ZNF816, ZNG1A, NUDT17, ZNF274, LBR, PLXNB1, GGA1, PTPRA, TMBIM1, RPL10A, GTF2A2, ARID4B, ARHGEF1, ANKMY1, PPFIA1, SLC66A2, SIKE1, CCDC77, PDZD7, MAPK12, ZNF584, SPHK2, RELCH, NICN1, SLC25A26, SRP54, PLEKHA4, NADSYN1, UPF3A, RGS5, SCAI, POMT2, UNC5CL, DNAJC25, DDX46, HMBS, BCL2L2, APH1A, TUBD1, KLHL12, WAC, ZNF618, BCOR, CFAP61, BFSP1, FBXO25, TEDC2, ERMP1, SCAMP5, MIMS1, PDE8A, LAMA1, ANKDD1A, ZZEF1, SH2D4A, DIP2A, GPAT2, MUTYH, MFAP2, PACRGL, CNBP, PHACTR4, SH3BP2, FNBP1L, INPP5E, SUPV3L1, PMFBP1, PIAS2, WDR45B, DNPEP, SPIDR, MIS12, LRRC23, ATXN2L, COL9A3, CD46, RWDD3, ADARB1, ARSA, TRPC1, BPTF, AACS, CLTCL1, OGFOD2, HMBOX1, ZBTB49, MPHOSPH8, ADGRG5, SLC6A6, GAPVD1, CERS4, SPIN3, TASOR2, OPTN, TMEM39B, KLK10, CAP1, ALG13, ATP11A, MAGI1, ZNF251, DNAJC7, PFN4, TAPT1, GDI2, NSMCE2, ANP32B, MAN2B2, OBSL1, FRMD4A, GSDMD, ARMC2, CEACAM19, MAP4K4, SIMC1, NFIX, WNK1, USP53, ACTMAP, PHYKPL, B4GALNT1, TMUB2, RHOU, TLE1, STK25, LRRFIP1, TEDC1, TRERF1, NIPA1, CDK11A, QARS1, RFX1, PPARGC1B, ZMYM2, COASY, NDRG1, CPM, SULT1A2, CAPN10, RGS9, CHMP4A, SLC38A1, NTPCR, SUPT5H, ZNF506, CBLC, YWHAZ, CACNB1, ZNF778, ZNF276, FBXO24, SRSF10, PRKAR1A, DCTN1, RFC2, CATSPERE, C4orf36, NDUFS4, ULK3, SS18, CLASP1, AP3B2, TBC1D9, EI24, CENPK, ZBED11, ATG16L2, VWDE, UGT1A6, SCGB2B2, RNH1, NAA40, LYPLA1, TRIM5, SLC25A30, MYH7B, DMXL2, RRP12, ZNF268, RIOK3, PHKG2, SLC29A1, MPDU1, PAX8, ZNF202, IFT80, SLC39A11, ZNF213, PSMD1, NPEPPS, RBMXL1, ZNF133, SLC35B1, ZNG1C, SLC44A3, TRIM37, POGZ, NINJ1, NME6, FDPS, COA1, RILPL2, ACP1, TRAPPC2, BCL2L11, MRPS28, FRAS1, ADD1, MAT2A, ZFP62, NLRX1, TTLL11, ZNF350, ERI2, TENM3, DCAF7, BAIAP2L1, SETD9, IMMT, ALDH16A1, TKT, ERO1A, TACC2, P4HA1, DNM1, POLM, INTS6, RFNG, MACC1, HUWE1, FAM86B1, PISD, ZNF721, TMCC1, SLC37A3, ARPC2, ESAM, STAU1, NBPF9, CNOT2, SPATS2, ITGAX, IZUMO4, TAMM41, EXTL3, FAM219B, EMC10, HERC3, MPRIP, AASS, S100A13, DRAM1, TLK1, EDEM2, CORO7-PAM16, ARMH1, EMID1, SNRPE, ZMYND8, SYCE1L, LRCH3, ARPC1B, CEP57L1, ZNF444, KMT2D, PABPC4, TFR2, ADPRH, PBX4, RALY, SLMAP, TRNT1, MED14, CIB2, PTPRK, HYAL2, ZNF232, OVOL2, FAM13B, ATG13, EIF3H, ZNF749, MAPK8IP3, ABTB1, CD99L2, MLXIPL, RNF146, NDUFA8, ZNF180, SFMBT1, FKBP10, ABHD6, GATD3, ZNF417, NUP88, MAP3K6, PCTP, SLC25A33, ARHGEF11, RPE, NBPF3, PRUNE1, PDZD11, SLU7, PGF, SNX15, ANK3, ZNF846, PHF21A, SEZ6L2, ESRP1, LRP1, NUF2, CDC25C, SPAG9, CNIH4, PHC3, C1orf159, RABL3, SLC12A8, IFIH1, RABGGTA, RUFY3, ZNF2, GRAMD1B, TARBP1, DMPK, NAPSA, SLX1B, SENP7, VEZT, BCLAF3, RPL22L1, ZNF112, ODAD4, CCNY, MARS1, TET3, PDE9A, ZBTB20, SMARCD3, ESYT2, SLAMF7, HEATR6, SEMA4C, MRPL48, IFTAP, UBQLN1, ST7L, GTPBP1, ATXN7, SLC41A3, ANO1, MYO1A, DOCK7, METTL4, BCAS2, MAP2K4, SORBS3, CPNE1, POLK, ADAM11, AGAP3, FBLIM1, MPC1, PDGFA, ALPK1, DENND4A, NUBP1, MYO9A, KYAT1, ISOC2, SKIC3, NLRC5, CDS1, HECTD1, CLMB, THBS3, ARRDC1, MIB2, PTBP2, UFC1, SMUG1, PTGES3, TANGO2, FAM81A, RFWD3, NEMF, HAPLN3, PPP6R3, APOL3, ZNF419, DSC2, PSME3IP1, SYBU, PTCD2, CDKN3, ZFX, NAA16, PRXL2B, PGM2L1, ZNF266, MAGI3, LYPLAL1, CAPRIN2, NQO2, CTBP2, NUMA1, SH2B1, COQ8B, CCT3, DGKA, NEDD8-MDP1, RAD51AP1, PLEKHA6, CRTC2, EIF4E, HACL1, PARPBP, AXIN2, PAK4, NMU, KPNA5, SEC62, TPD52L1, SLC9D1, PPRC1, FAM161A, LHX6, INTS4, NEK7, ZNF226, RBM26, ANKRD33B, SLC38A9, MYL12A, PCBP2, EIF2A, SYNRG, MADD, GLB1L, PHOSPHO2, GRN, PAQR6, DEDD2, MTAP, EVA1A, USP28, WDR45, CASP10, GLRX3, SEPTIN10, MED24, EFTUD2, UBE2Q2, KCNH8, MSANTD3, AP3S1, NUP98, LCN2, TMEM218, LTBP3, ERC1, ZKSCAN3, CYB5R5, CASP4, RNFT1, BLVRB, PCNT, EEF1AKMT2, LSM14B, B4GALNT3, DIAPH1, PHLDB1, SLC29A2, ZMYND11, CSNK1A1, NDUFS1, MND1, RPS6KL1, WBP2, MGAT5B, KANTR, FCHO1, MTM1, TMPRSS4, RACGAP1, ZNF106, GORASP1, FBXL6, LARP4, ZNF17, CCT2, PPP2R1B, RBBP9, CCDC88B, ZFAND2B, ST20-MTHFS, CPEB3, GKAP1, NEBL, DCTN2, NBPF1, PRPF40B, TINF2, CSDE1, APC2, EXOC7, CYFIP1, SAFB, PALB2, NF1, FAM228B, AZIN2, LCLAT1, ELAVL1, ZNF107, RANBP3, KLK5, RPS15A, ZSCAN25, CLCN6, ASPH, CDC42EP1, TMEM91, P4HB, LPCAT1, GOLGA8B, FIGNL1, SNX6, SH3TC2, DPM1, IL6R, DTYMK, UBE3A, HSF2BP, FBRSL1, GSTM4, SPIN1, FAM168B, USP49, ANXA11, ST3GAL4, NME4, ATG2A, RBM23, SLC25A18, XRRA1, SNF8, NLRP1, HIC2, LRRC49, SRA1, HMG20B, NPTN, TJAP1, BANP, TMEM94, CD72, ST3GAL6, CALB1, PIBF1, ENO3, QTMAN, BRD1, DLG1, ZNF142, SMTN, CCDC88A, MET, MKS1, FAM171A2, REPS1, PIP5K1A, SCD, MKI67, NUDT4, ATP5MC1, OXR1, EIF2AK4, BAZ2B, NCF4, CFAP74, SLC25A39, IFNGR2, CD44, NRP2, PPIL3, MEIS3, IDH3B, SFI1, ADAP2, KANSL3, SHOX2, NUCB2, CFAP119, TIMM50, ATP7B, FAM107B, EPSTI1, EML3, PDP1, SPATA20, PYROXD2, POFUT2, FAM24B, THSD1, NIN, PSMA4, DCDC1, FBF1, SLC66A3, CEACAM1, RNF19A, TNNT1, DUS3L, PFKM, TMEM120A, BBS1, ARF1, SMC6, SLC17A9, NR6A1, GIGYF2, WDR62, CCDC57, WSB1, ENTREP2, TCP11L1, CHST6, DDX50, PGPEP1, TIMM23B, SLC25A1, CCDC32, GLB1L2, ATE1, TTC38, ZC3H18, INTS11, GARNL3, PIDD1, DDX11, PKM, SLC25A17, SLC25A27, SHC1, SMURF2, ING4, NAGK, SLC25A23, NMNAT3, AGTPBP1, ZFPL1, NINL, TULP4, GIPC1, AKT1, RTN2, SLC24A1, PFN2, TSACC, CCP110, SLC25A43, MSANTD2, ZNF385A, STAG2, ERCC3, ZNF641, CEP83, ETV4, PPOX, ZNF652, KCTD17, TCEA2, GGA3, EIF3L, IRAK1, TTC21A, CPSF7, HDAC8, PET100, PABIR2, BICD1, RPS3, BCL2L12, NIBAN2, ADAM8, PANX1, PPCDC, PABPC1L, PILRB, CLCN2, SEPTIN2, TRAPPC14, ZNF821, USP37, CREB5, CENPV, ANKRD29, MED23, GTF2H1, JMJD7-PLA2G4B, CCDC91, SH3BP1, AKAP3, C2orf42, LOXL3, COPS8, CIP2A, ARHGAP4, SLC4A3, ZNF138, MFF, IFT140, EFNA1, TRPM2, LRP12, ZRANB3, S100A6, ACOXL, CACNA1H, EXOSC9, CCDC110, PDIA5, AGBL3, PXN, PIGN, HIVEP3, BPGM, CHPT1, ISYNA1, CMTM7, MFSD8, GALNT11, PLEKHN1, KRT83, TMCO4, CAST, COX6C, PPP1R7, GADD45G, TUFT1, BRD9, ANKRD28, TPP2, FXYD6-FXYD2, UBE2J2, NOP16, EPB41L1, SPTBN2, EWSR1, SLC16A6, NONO, TBC1D23, METTL23, KANK2, ZNF41, DLGAP4, AFMID, NSRP1, TGOLN2, CS, CSAD, EIF3M, CNST, COBL, ITGA3, POU2F1, C15orf40, EIF2AK2, GPRASP3, NUP62, HJURP, PTGR1, ITGB1, FIP1L1, AGAP1, TBC1D5, KIAA1191, CATSPER1, TCFL5, SLC35A3, EOGT, UIMC1, DENND1B, ST7, RC3H2, MEGF8, SMAD5, DENND3, MRPL9, KIAA1328, PCNX4, PNPLA2, BCAR3, NAP1L4, PLEC, CD164L2, AURKA, ZNF487, TSGA10, MRPL43, R3HDM1, NSL1, ZNF860, ENC1, AASDH, ZNF34, LOC102724594, BEST1, CDCA3, DET1, DEK, ZNF695, MEF2A, RFK, ZFP69B, RASGRF1, INTU, NPIPB5, TMEM255B, SEC16A, SUSD4, HAGH, LTBP1, RASSF4, MRPS18C, XPOT, ZNF461, AKT2, NAPRT, C11orf65, ERP44, CTSB, APBB3, C21orf58, PIGT, ACSL3, TSPAN14, GPHRB, HSH2D, SNRNP27, PLEKHD1, TOM1L1, ALDOA, RAB24, SFXN4, RTN4, LSM7, BICD2, BAIAP2, PAQR5, DNAH1, SCRIB, LONRF3, NELFA, LGALS8, ARL13B, TASP1, RIBC1, RNF38, THTPA, NEMP1, UBXN2A, OSBPL9, F8, LDLR, PRKRA, ZNF410, ACAA1, XPO4, EVI5, RAPGEF1, RMC1, MBNL1, BAZ2A, RWDD1, MAN2A2, POR, ANKFN1, ACAA2, RERE, ELFN2, TAGLN, KIAA0232, AP1M2, IVD, BMP1, TCF3, TRPV2, SLC9A8, RAPGEFL1, POT1, FUZ, MAP2K5, PTP4A2, ZNF395, NPRL2, TMEM254, ADRM1
